Paper: PMC8783894
Gene lists read by software from the paper's tables and supplementary files (Rummagene). Names were converted to human gene symbols, whatever the organism studied; row order is not kept.

Column: 262_2021_2995_MOESM5_ESM.xlsx-Sheet1-交集125
Caption: Supplementary file5 (XLSX 813 KB)
Genes (125): A2M ACVRL1 ADRB2 AGER AGRP AGTR2 ANGPTL5 ANGPTL7 APOH AZU1 BMP2 BTK C3 CALCRL CAT CCL13 CCL14 CCL17 CCL18 CCL22 CCL23 CCR4 CCR6 CCRL2 CD1A CD1B CD1C CD1E CD22 CD40LG CD74 CHIT1 CIITA CMA1 CNTFR COLEC12 CSF3R CSPG5 CTSE CTSG CX3CR1 CXCL14 CXCL2 CYSLTR1 DES DMBT1 DUOX1 EDNRB FABP4 FCGRT FGR FOS GDF10 GHR HBEGF HLA-DMA HLA-DMB HLA-DOA HLA-DPA1 HLA-DPB1 HLA-DRA HLA-DRB1 HLA-DRB5 HTR3C IL12B IL33 IL33R IL6R KL LEFTY2 LGMN LTF MARCO MASP1 MR1 NOD1 NPR1 NR0B2 NR3C2 OGN PCSK2 PGC PGR PIK3R1 PLA2G2A PLXNA2 PRKCB PTGDS PTGER4 PTGFR PTH1R PTK2B RBP2 RETN ROBO2 RORB RXFP1 RXRG S100B S100Z S1PR1 SCGB3A1 SCTR SERPIND1 SFTPA2 SFTPD SHC3 SLC10A2 SLC40A1 SLPI SPINK5 SSTR1 STING1 TEK TGFBR2 TGFBR3 TLR2 TLR3 TNFRSF10C TNFSF12 TNFSF13 TRIM22 TRIM5 UCN3 VIPR1
